Paper: PMC7809767
Gene lists read by software from the paper's tables and supplementary files (Rummagene). Names were converted to human gene symbols, whatever the organism studied; row order is not kept.

Column: 12943_2020_Article_1305.nxml--Substrates
Caption: numerous proteins, including tumor suppressors and oncogenes, to promote carcinogenesis, as shown in Table **2**  AURKA downstream substratesYBX1LDHBMerlinRPS6KB1CENP-ALKB1KCTD12CHIPALDH1A1TwistYAPTACC3HDM2β-cateninERαBimELGSK-3βPLK1IκBαVHLPHLDA1Histone H3YY1SDCBPSOX2CPAPRalACDC25BNDEL1ASAPMBD3RASSF1AP53HURPPP1P73TPX2Lats2LIMK2
Genes (27): LDHB, CENPA, YBX1, ALDH1A1, STUB1, TP53, YY1, YAP1, NDEL1, TPX2, TP73, TACC3, CDC25B, MBD3, SOX2, CPAP, LIMK2, STK11, DLGAP5, PHLDA1, PLK1, VHL, SDCBP, RASSF1, MAP9, RPS6KB1, KCTD12
